Source: Rummagene, which extracts columns of genes from supplementary tables. Genes are given as human symbols even where the study used another organism, and not in the table's order.

Genes (29): LPO MYH9 PRH1 CPE KRT1 ZG16B TCN1 THBS1 DSG3 CA6 CLTC LGALS3BP WFDC2 TIMP1 PRR27 NUCB2 NUCB1 PSAP CRNN FCGBP SMR3B RNASET2 BPIFB2 CST3 KLK11 PIP CLU MUC5B FAM3D
Column: fmolb-08-790091.nxml--Symbol
Caption: downregulated in the P group. These proteins included mucin 5B, lactoperoxidase, prolactin-induced protein, etc. (**Table 3**)  Differentially down-regulated proteins in salivaFAM3DZG16BFCGBPKRT1CPEPIPTCN1CLTCTIMP1PSAPLPOWFDC2CA6CLUDSG3LGALS3BPBPIFB2NUCB1KLK11CRNNPRR27NUCB2SMR3BRNASET2MUC5BCST3MYH9THBS1AC018630.2PRH1

Paper: PMC8703016
